Source: Rummagene, which extracts columns of genes from supplementary tables. Genes are given as human symbols even where the study used another organism, and not in the table's order.

Genes (18): ATXN1, CCND1, DDX3X, DICER1, EPHA4, FOXO1, HBP1, HOXA11, HOXC8, HSPA8, ISCU, MTDH, MYC, PPP2R2A, PSAP, TGFB1, WEE1, ZEB1
Column: 41598_2017_Article_13470.nxml--Unnamed_1
Caption: not considered as strong evidence of direct interaction in our analysis. As a result, **4**  Detailed information of validated interactions from literaturesDICER12, 4EPHA4HBP1STAD79DDX3XCCND1STAD82FOXO1LUAD84LUAD/LUSC84HOXC8ZEB1ISCUATXN1PPP2R2APSAPHSPA8MTDHLUAD103HOXA11MYCUCEC106WEE1TGFB1

Paper: PMC5645395
